Paper: PMC7244768
Gene lists read by software from the paper's tables and supplementary files (Rummagene). Names were converted to human gene symbols, whatever the organism studied; row order is not kept.

Column: 41408_2020_322_MOESM1_ESM.docx-6-ABC_DLBCL_vs_GCB_DLBCL
Caption: For validation, we first compared our method, which evaluate the expression of **1**  Supplementary information
Genes (14): CARD11, CCDC50, CCND2, CCR7, CREB3L2, CYB5R2, FOXP1, IRF4, LIMD1, PIM2, PRDM1, RAB29, SH3BP5, TNFRSF13B

Column: 41408_2020_322_MOESM1_ESM.docx-6-ABC_DLBCL_vs_GCB_DLBCL_2
Caption: For validation, we first compared our method, which evaluate the expression of **1**  Supplementary information
Genes (11): ASB13, CD38, FOXP3, ITPKB, LMO2, MAML3, MME, MYBL1, NEK6, S1PR2, SERPINA9

Column: 41408_2020_322_MOESM1_ESM.docx-7-ABC_DLBCL_vs_PMBL
Caption: For validation, we first compared our method, which evaluate the expression of **1**  Supplementary information
Genes (15): BANK1, CARD11, CCND2, CREB3L2, CXCR5, CYB5R2, FOXP1, IRF4, LIMD1, PIM2, RAB29, SH3BP5, TCL1A, TFRC, TNFRSF13B

Column: 41408_2020_322_MOESM1_ESM.docx-7-ABC_DLBCL_vs_PMBL_2
Caption: For validation, we first compared our method, which evaluate the expression of **1**  Supplementary information
Genes (16): ASB13, CCND1, CD86, FAS, FGFR1, IL4I1, ITPKB, JAK2, LMO2, MAML3, MYBL1, NEK6, PDCD1LG2, S1PR2, TNFSF13B, TRAF1

Column: 41408_2020_322_MOESM1_ESM.docx-8-GCB_DLBCL_vs_PMBL
Caption: For validation, we first compared our method, which evaluate the expression of **1**  Supplementary information
Genes (10): BANK1, CARD11, CD22, CD27, CXCR5, MEF2B, MME, SERPINA9, TCL1A, TNFRSF13B

Column: 41408_2020_322_MOESM1_ESM.docx-8-GCB_DLBCL_vs_PMBL_2
Caption: For validation, we first compared our method, which evaluate the expression of **1**  Supplementary information
Genes (8): CCR7, CD274, FAS, IL4I1, JAK2, PDCD1LG2, TNFSF13B, TRAF1

Column: 41408_2020_322_MOESM1_ESM.docx-9-GCB_DLBCL_vs_FL
Caption: For validation, we first compared our method, which evaluate the expression of **1**  Supplementary information
Genes (9): ASB13, CD163, CD274, CD68, CD70, IL4I1, MAML3, PDCD1LG2, S1PR2

Column: 41408_2020_322_MOESM1_ESM.docx-10-DLBCL_vs_Small_cell_lymphoma
Caption: For validation, we first compared our method, which evaluate the expression of **1**  Supplementary information
Genes (13): CD163, CD68, CYB5R2, IL4I1, LMO2, MAML3, PDCD1LG2, PIM2, RAB29, S1PR2, TFRC, TNFRSF8, TNFSF13B

Column: 41408_2020_322_MOESM1_ESM.docx-10-DLBCL_vs_Small_cell_lymphoma_2
Caption: For validation, we first compared our method, which evaluate the expression of **1**  Supplementary information
Genes (9): BANK1, CCDC50, CCND1, CCND2, CD19, CD5, CRBN, FCER2, ICOS

Column: 41408_2020_322_MOESM1_ESM.docx-11-FL_vs_Other_small_cell_lymphomas_SLL_MCL_MZL_group
Caption: For validation, we first compared our method, which evaluate the expression of **1**  Supplementary information
Genes (6): CD28, ICOS, LMO2, MME, MYBL1, SERPINA9

Column: 41408_2020_322_MOESM1_ESM.docx-11-FL_vs_Other_small_cell_lymphomas_SLL_MCL_MZL_group_2
Caption: For validation, we first compared our method, which evaluate the expression of **1**  Supplementary information
Genes (17): BANK1, CARD11, CCDC50, CCND1, CCND2, CD19, CD5, CD70, CREB3L2, FGFR1, FOXP1, IRF4, LIMD1, SH3BP5, STAT6, TBX21, TNFRSF13B
